Source: Rummagene, which extracts columns of genes from supplementary tables. Genes are given as human symbols even where the study used another organism, and not in the table's order.

Genes (562): RPS6KB2 EDN1 CDKN1B TGFBR1 SDC1 IRF4 NDRG2 INS RELB TRPC3 SPI1 CISH RHEB INPPL1 NFATC2 APPL1 LEP FLT3LG ARRB1 MYCN CHRM2 MYT1 PLAC8 GCG IL2 CLIP1 MAPK14 VAV1 MERTK KISS1 MAP2K4 SPARC PPID IGFBP5 TRPC4 CDKN1A MDM2 HSPE1 PLD1 PRKAA2 IGFBP1 PRKACA CCL13 KNG1 DUSP4 MAP2K1 RELN C5 VEGFA STAT3 TP53 PTPN6 GSK3B GABRB2 RAP1GAP KDR HERC1 NR3C1 NCOA1 CFTR BAD TEK FKBP5 CXCL3 IGF1 FGFR2 RAB4A PKN1 ITGA2 PTPN1 AKT3 PRKCI TSC1 ITGA6 SNCA TGFB2 PDE3B PREX1 GNG2 HIF1A UBE4B PRKAB2 LGALS8 RORC YBX1 CYBB PRKCA RAP1B MYD88 MYO5A MYOD1 SIRPA IL1B CDK6 SOCS3 ARRB2 CD38 MMUT PIK3CG INSR SLC2A4 KRT10 NGF CREBBP LYN BID CARD11 IL15 KCNH2 ELK1 IKBKB ITGB1 YAP1 PRKDC YWHAQ AKT1S1 PKN2 ESR2 IL4 FXYD5 TRIB3 MAPK3 NEK1 FMR1 CHFR IRS4 PPP1R1B MDK LEPR FKBP3 FGFR4 ASGR2 ARHGDIA IL6 RHOB PPP1CC ITGB2 CTF1 CCND3 CCKBR RHO PTPN11 FKBP1B PRR5 XBP1 TRIB2 TRPC6 GDF15 PPIA IRAK1 RASA1 MAX DLC1 NR2E1 RAMP1 PTK2B AR TNF YWHAB NEK6 TSC2 IGF2 NCK1 NFKBIB SNCB NTRK1 ADIPOR1 TNNI3 PRKAA1 FN1 MTOR AVIL EIF4B NR4A1 APOC3 CTSV RPS6 GRIP1 TCL1A CCL19 S1PR2 F7 FKBP1A EGLN1 BCL2 DAB1 PTK2 ACVR1 HDAC2 BMP2 DVL1 TNFSF11 PPARG IFNG C1QC PCOLCE PDC TERT DCTN2 ARNT2 CYCS EIF4E FKBP10 TRPC1 SHOX2 GRN SRF TFF1 MTCP1 NGFR NFKBIA IKBKE FGF2 NRG1 NRAS MCTS1 EGR1 CCL26 TCL1B MYH4 CXCL12 PTGES3 IFNB1 PIK3CB AIP MUC1 IL10 NR3C2 SYK HIPK3 HNRNPL GHRL MAPK1 RGS19 SLC3A2 PGF ITGA5 FGFR1 PIK3R1 THRA PTGER2 PRKAR1A VLDLR G6PC1 GNB1L PTGDS MAP3K8 MAPK8IP1 CTNNB1 IL13 MLYCD ARFGEF2 IL18 CFLAR HDAC1 ADRB2 POMC CX3CL1 BMPR1A CSF3R PRKCQ TGFB1 HSPB1 PRG2 COL4A3 PCK1 NFE2L2 RBBP4 EIF4EBP3 EZR ELN IFNA2 EGFR EPO EEF1A1 RRAS2 CXCR4 THPO BRAF BCL2L1 INPP5D ACACB ATP1A1 NCOA3 RELA PHYH PGR ADM RYR2 PIK3CA VCAN YWHAZ FKBP11 FKBP8 SIM1 APP GRK2 CD74 FOS DDIT3 NEFL CD28 CCL5 PTPN2 MAP3K7 CAMKK1 MYL1 FKBP14 ARFGEF1 CSF1 IL3 PPP1R9A FGF9 TRPC7 THEM4 PEA15 FOXO4 AKT2 TPP2 KCNMA1 PREX2 GAB2 MMP7 RYR1 SIVA1 KLF15 CD69 GPX1 UBQLN1 MMP9 STK11 MAPT CDC37 GDNF PPP1R9B SLC22A7 HGF PPARGC1A CCNE1 TGFA CLOCK RBP1 GLRX2 MLST8 MAP2K3 AKAP1 SPP1 WNT1 ADIPOQ RPS6KA1 STXBP4 GCK GPHN MAP3K1 FKBP7 CAT ETS2 HBEGF IL7 PRKAB1 PTEN MAGI3 GAST CSF3 CDC37L1 KIT SH3RF1 AGT PCGF2 CAV1 CNKSR3 FOXG1 GNB1 PPP2CA MATR3 MAP3K5 MRAS RGS3 FKBP9 DDIT4 CCL21 BMP4 EPOR YWHAH BCL2L11 ETV1 SPHK1 YWHAG CSF2 GIP HSPD1 PPP1R17 ARHGAP32 PFKFB3 EGF CCND2 MYC IKBKG HSP90AB1 EIF4EBP1 NME1 PRL IL15RA IMPDH2 MSN AXIN1 ESR1 MLXIPL IL4R LRP8 ANKRD1 AGAP2 XIAP PDGFRA MAPK10 MYH11 ILK HTRA2 YY1 FCGR2B VIM RHOA RICTOR STAT1 DOK1 TNFSF10 CREB1 AKT1 NEXN DCN MSTN NFKB1 ITGB4 PAK1 LCP2 DLG4 GAB1 IGF1R FKBP6 CDK4 CDK2 FASN IL5 BAX HMGCR PIK3C3 MTA2 CCND1 SERPINF1 CASP3 CD4 GLMN IGFBP3 VPS33A PPARD MAP3K11 PDGFRB KITLG CDC42 MME FBXO32 CASP8 PRKCD FANCA TRPC5 PTHLH COL4A2 BTC ENTPD5 MBTPS1 KISS1R RAC1 POLDIP3 NBN RETN RGS20 PLD2 ERBB2 CKM CEBPD PRKCE RPS6KB1 AKTIP WNK1 CXCL10 GRP GNAI1 EP300 ARNT RET TSC22D3 BCL10 PPARA GH1 PAQR3 OPRM1 MUC4 MAPKAPK2 MITF BDNF PDPK1 FOXO3 CHUK RAF1 DDIT4L PAX3 FKBP2 ERBB4 MST1 CXCL8 GAS6 CD40 DGKZ HNF4A IRS2 EEF2K LIPE CHRM1 FOXO1 FKBP4 YWHAE SLC2A1 SRC GLI1 IFNA1 NFATC1 HSPB8 MAPK8 ABL1 MAGI2 VCP LGALS3 F2 LAT GOSR2 AGTR2 PEX11A SMAD3 PARK7 FKBP15 CCNB1 ATOX1 PRLH CASP9 IRS1 ACVR2A E2F1 MYOG NOS3 COL8A1 SH2B1 SNED1 EIF4EBP2 NUAK1 GNAQ PRKCZ ADCYAP1 ACACA LIF HRAS IP6K2 RAP1A
Column: ar2541-S5.xls-Sheet1-Gene_Symbol
Caption: pathway, upstream and downstream were used to create the mTOR pathway interactome, consisting of **5**  Additional file 5An excel files containing a list of 570 proteins in the mTOR interactome. All proteins known to interact with members of the rapalog-mTOR l pathway, upstream and downstream were used to create this mTOR pathway interactome  Click here for file

Genes (297): FLNA ITGB2 CFLAR PDHA1 CEBPB GABRR1 LCN2 ELOVL6 OSBPL1A TIMP3 CRIP1 AHCY TIMP1 COL1A1 UHMK1 FYB1 CETN2 B2M MMUT VARS2 RELB SERPINF2 FKBP5 AURKA DBT NAP1L1 CALML4 CDKN1A ID4 FOLH1 GUCA2A WT1 C3 GHR CSTB FGF1 PSMB10 F2R FOS JUNB CALB1 ATF3 KL MKI67 SKP1 SERPINB9 C1QB RAC2 MVP CP CORO1A PCBD1 OAT SNRPD1 TMSB10 LGALS1 AQP4 SDHA ATP6V1C1 PTPRD ABAT AUH MANF MCCC1 DPEP1 ARAF VCAM1 EBP SLC12A3 ACAT1 POLR2B GPD1 WNK1 SLC34A2 CTSS ADAMTS1 SRSF5 GFM1 JPT1 BHMT PEA15 SERPINA6 COL8A1 BASP1 AQP1 SLC17A1 LGALS3 MPEG1 ACO1 NES FMO1 KRT20 SCOC CCR5 NR4A1 MGP FGG NONO TPM1 PAPSS2 IRF1 CNN2 MYO5A ACSL1 CLPX ACTN1 CCL5 RBM39 TAP1 ATP6V1A GABARAPL1 EGR1 RRM2 LGALS3BP PDE1A PPP3R1 PAH SFN EIF4EBP2 IGFBP1 TM9SF2 EPRS1 SLC6A20 NNT LRG1 ANGPTL4 DIO1 USP42 CD79B SMPDL3A S100A6 PLAC8 POU2AF1 SLC67A1 SLPI LPL FRZB GCDH SPP1 PEG3 PVALB HPD HSPB1 PMPCB CUBN CYP27B1 SOCS3 NUP188 DGAT2 PSME1 ACP6 HSD3B2 STAB1 CCL2 APBB1IP ELF3 PEX19 KDM3B PCCB FBN1 DNAJA1 CD72 ARG2 SSR3 UBE2R2 FN1 SLC5A6 LY86 MAB21L2 VEGFA CFP ACSS2 CMTM7 RAB5C CLDN4 TAGLN2 PGK1 RAB5A FOLR1 CD53 MEP1B IL1RN EIF4A2 IRF7 GALC REPIN1 ASL FXYD5 APOB ICAM1 SELENOP S100A11 GAS1 APOE TRIM47 CXCL12 HCK PER1 CD68 SEC62 SOD1 EDN1 ENPP2 GLIPR2 FASN TUBA4A ARHGDIB KLF4 KHK PDZK1 THRSP CTSC LONP1 CCT6A IL2RG ACVR2B DBP STAT3 ATP1A1 NOCT ASS1 CAVIN1 HMGCL PCK1 PSMB8 FBP1 SLC2A5 RAB18 DNASE1 JAK3 C4A ASNS NFKBIZ PRPS2 LAT2 GPHN SELENBP1 FHL1 CFL1 HOXA9 MME ACSS1 LMO4 FCER1G UCP2 LTBP2 ADCY7 SLC22A1 ALDH7A1 ADGRE1 SLC2A4 RRAS MMP14 EGF PSME2 HSPD1 KPNA2 RAB6A HSD17B11 FUBP3 GLUL TRAM1 GBE1 ATP5F1B TGFBI SGK2 HMOX1 PTPRB ALDOC HCLS1 CCN1 ACADM ARL3 ANXA2 ABHD14A CCN2 SERPINE1 PDXK H1-2 GJB2 RACGAP1 C1QA LY6E LYPLA1 IFITM3 BCKDHA LXN MS4A1 CXCL1 CD14 CD36 DLAT CD52 HMGCS1 C1QC TACSTD2 MAFB
Column: ar2541-S3.xls-Sheet1-Gene
Caption: Based on the similarities in the **3**  Additional file 3An excel file containing the FDR p values and fold change metrics for genes associated with lupus nephritis and the effect of sirolimus treatment  Click here for file

Genes (200): FKBP3 AGTR1 NAT1 TMSB10 CDK2 NOS3 RPS6KB1 ANXA2 C1QA TSC2 TLR9 FKBP7 BCL2L11 MLST8 IFNG PRL SELE CXCL8 IFNA1 EIF4EBP2 VCAM1 HLA-A TLR5 CD1D HMOX1 STAT3 TNFRSF9 FKBP2 ESR1 SOD2 CR1 CREM ICAM1 PRKACA FCGR3B CD70 MAPK1 CD27 EGFR FKBP4 P2RX7 SPARC CCL5 TSC1 S100A6 GPD1 CDKN1A NOS1 MTOR HLA-DMB AKT2 FKBP10 C2 FKBP8 IL2RA PTPN22 IL4 CCN2 IL18 UCP2 NR3C1 TNFRSF8 HLA-DMA HLA-DQB1 ARHGDIB SIRPA YWHAB TIMP1 TAP1 LYN BCKDHA FKBP14 FLT1 MMP9 TNFRSF13C DNASE1 HLA-DRB1 CAMK4 DUSP1 PTPRC LTK CXCR4 FCRL3 ACADM APCS ADA CLU CDKN1B RICTOR CCL2 LHB MICA CD38 MBL2 IL6 CCR5 FN1 MMP14 CX3CL1 CD247 BTNL2 VEGFA SELP FKBP11 AKT1 BCL2 LCN2 VDR TNFSF10 PRKCA ASNS TNF RPS6KA1 THBD SPP1 KDR LCK C4A TNFRSF1B AKT3 CYP1A1 FYN BCL2L1 NAT2 CD72 HSPD1 SLC2A4 HGF APOD FOS COL1A1 ACE IL1RN IL12A CCND3 IL13 FCGR2A FCGR1A IL1B IGFBP1 CD40LG RHEB P2RY12 FKBP1B C3 GNRH1 CD69 FASN ASS1 CD22 ICOSLG CTLA4 IL16 FCGR2B FKBP15 CSF2 CD226 FKBP9 FKBP1A FKBP5 IL1A B2M APOE PDCD1 AGT CR2 CCR4 TGFB1 FAS MIF FASLG ADAR HLA-DQA1 HLA-B BAX GPHN ST6GAL1 ATP1A1 PARP1 CASP3 PGK1 FKBP6 CD40 CCL17 TNFSF13B SFN IL10 C4B NGF CFLAR EFNA2 SERPINC1 CCR7 FCGR3A PROCR IL2 CD19 FSHB CDA EGR1
Column: ar2541-S4.xls-Sheet1-Name
Caption: 11. The individual genes in each of these categories are listed in Additional file **4**  Additional file 4An excel file containing a table that gives the information from Figure 11  Click here for file

Genes (122): EGFR APOD MIF HLA-DQB1 BCL2L11 SERPINC1 SELP CR1 AGTR1 C4A CD1D CDA IL2 CXCL8 IL10 FYN CD19 PROCR DUSP1 ACE CD247 CCND3 FSHB TNFSF13B CCR7 TGFB1 CSF2 BCL2 FASLG FCGR3A IL18 CCL2 FCGR1A CD40 CTLA4 KDR CREM FCRL3 HLA-B TLR9 TNFRSF9 TNF IL6 TNFRSF13C NOS3 ICOSLG CD27 PDCD1 AGT LCK BTNL2 CCR4 EFNA2 IFNA1 MMP9 CD70 CAMK4 BAX VDR IL16 LYN NAT1 IFNG SPARC NAT2 SOD2 CD69 THBD CXCR4 ST6GAL1 HGF ADAR PTPN22 ESR1 FAS CDK2 TLR5 BCL2L1 TNFSF10 CD226 FCGR2B IL13 YWHAB CD22 P2RY12 P2RX7 FCGR3B PTPRC NR3C1 TNFRSF1B PRL NOS1 LHB CD38 IL1B C2 ADA MICA IL1A CLU CX3CL1 CCL17 LTK NGF IL2RA TNFRSF8 CR2 IL4 APCS PRKACA CYP1A1 FLT1 SIRPA CD40LG PARP1 CDKN1B GNRH1 PRKCA CASP3 MBL2 SELE IL12A
Column: ar2541-S4.xls-Sheet2-Name

Paper: PMC2656226
